Paper: PMC5386444
Gene lists read by software from the paper's tables and supplementary files (Rummagene). Names were converted to human gene symbols, whatever the organism studied; row order is not kept.

Column: medscimonit-23-1583.nxml--AC
Caption: Identification of up- and down-regulated proteins in MDA-MB-231br cells compared to MDA-MB-231 cellsLSM8LOC400581MRCL3GLO1PRDX6HSPB1PSMB2RANBP1GAPDHGRB2TUBBCDC34IMPDH2NDUFV2PGLSGSTO1PSPHL;ACTG1EXOSC6hCG_2015269ERP29CAPZBLASP1TPI1PYCR2HNRPCCK14PPA1TSTSUHW4DNAH3ANXA3CNN3HNRPA2B1PSAT1ARFIP2PPP1CBAHSA1STOML2ANXA2PRPS1BUB3GALK1CKBSERPINB7HSPA8MAT2AACTBPSMC4ENO1PSMD11MTHFD2PSMC3VIMTUBB2AVIL2GDI2MTX1UGP2CCT2ALDOACCT5GLUD1HSPA5STIP1MGAT4BZNF714CTTNHSPA2ZNF85LMNASNIPROR2
Genes (68): CKB, UGP2, KRT14, PPA1, TUBB2A, CCT5, PPP1CB, GLO1, ANXA3, AHSA1, EXOSC6, MAT2A, CCT2, PSMC3, HSPA8, GDI2, CTTN, BUB3, HNRNPC, MTX1, HNRNPA2B1, CNN3, HSPA5, CDC34, ACTB, CAPZB, VIM, EZR, GSTO1, ARFIP2, TPI1, GAPDH, ROR2, TUBB, PRPS1, PGLS, SRCIN1, ENO1, MTHFD2, SERPINB7, MGAT4B, ALDOA, GALK1, LSM8, ANXA2, DNAH3, ZNF280D, PSMC4, ZNF85, IMPDH2, HSPB1, PSAT1, PSMD11, LASP1, NDUFV2, GRB2, GLUD1, PRDX6, ERP29, PYCR2, TST, STOML2, PSMB2, HSPA2, STIP1, RANBP1, ZNF714, LMNA
